Gene lists read by software from the paper's tables and supplementary files (Rummagene). Names were converted to human gene symbols, whatever the organism studied; row order is not kept.

Genes (118): PREP, SRP68, LCP2, SDHA, ACBD3, HACL2, STXBP2, TRIM25, ACTB, SYK, CAP1, PGM2, CAPN2, THOP1, CCT5, CTNNBL1, DPYSL2, ABCF2, KPNB1, DLAT, EIF2AK2, ZYX, ACTN4, HNRNPU, PDIA4, FERMT3, HNRNPM, KLC1, CCT3, PTPN6, ACADVL, HNRNPR, RBM39, EEF2, PIGS, HCK, CPT2, APEH, WDR1, RIC8A, CORO1A, PLEKHO2, NPLOC4, ANXA6, TKT, PXK, LMNB1, MTMR14, AIFM1, CLTC, SAMHD1, NARS1, RPS6KA3, CLINT1, HSPD1, CTPS2, PRKCB, ENO1, RELA, HSPA9, CES1, ACSL1, KARS1, YTHDF3, AFG3L2, HADHA, RPN1, EIF3D, EZR, RCSD1, TAP1, LTA4H, PNPT1, FXR1, PABPC4, GANAB, RANGAP1, RDX, DDX17, PFKP, XRCC6, FUBP3, DDX3X, P4HA1, EIF3L, DPP3, LMNA, HSPA8, HSD17B4, MAN2B1, MEF2D, PRMT5, TRIM56, PPM1G, TARS1, MCM6, KHSRP, GMPS, GAA, PSMD3, MSN, CARD9, SCFD1, UBQLN1, GFPT1, LTV1, HNRNPK, RPN2, CCDC22, HSPA2, TRAP1, PRKCSH, CAPN1, SH3BP1, PRKCD, CPSF6, TAP2, LCP1
Column: 13046_2022_2505_MOESM1_ESM.xlsx-Sheet1-Additional_file_1_The_mass_spectromy_data_of_the_band_at_70kDa_of_circZNF451_RNA_pulldown_in_macrophages
Caption: CircRNAs can act as microRNA (miRNA) sponges. However, a RIP assay showed that circZNF45**1**  Additional file 1. The mass spectromy data of the band at 70kDa of circZNF451 RNA pulldown in macrophages

Genes (15): FXR1, CNBP, ADAR, SRP68, EIF4G2, PTBP1, FMR1, NOVA1, RPS5, FXR2, SRSF9, A1CF, CELF1, SRSF3, AGGF1
Column: 13046_2022_2505_MOESM1_ESM.xlsx-Sheet1-The_most_detected_RNA_binding_motifs_for_circZNF451_in_catRAPID_database

Genes (7): FMR1, FXR2, CAPRIN1, EIF4A3, ELAVL1, IGF2BP1, FXR1
Column: 13046_2022_2505_MOESM1_ESM.xlsx-Sheet1-The_predicted_candidates_for_circZNF451_in_circInteractome

Genes (65): FCER1G, CCL22, CXCL1, TNFRSF11B, IL10, CSF2, MMP12, IL12RB2, ELF4, CXCL5, CSF3, MPL, CCL4, C5AR2, CD300A, DLL1, SERPINE1, CFP, SERPINB4, IL21R, IRF8, S100A9, DUSP10, NR4A3, SERPINB7, CCL24, IL13RA2, CLEC7A, PIK3CG, RGMB, IL1B, IRF4, LY9, TGFB3, MFHAS1, LOX, SIGLEC10, GHRL, CD274, THBS1, IL1RN, CD226, PBK, BMP8A, PTGS2, PTGER3, ARG1, SMAD3, MMP8, MRC1, MMP3, IL7R, ALOX5, BMP7, FGL2, DDIT3, CNR1, CCL26, CCN4, BMP6, C3AR1, FCGR2B, CYBB, NOS2, LILRB1
Column: 13046_2022_2505_MOESM2_ESM.xlsx-Sheet1-Additional_file_2_The_immune_related_genes_that_differentially_expressed_in_macrophages_after_the_overexpression_of_circZNF451; 13046_2022_2505_MOESM2_ESM.xlsx-Sheet1-Unnamed_1
Caption: found that the macrophages co-cultured with H1395-circZNF451 and stimulated by LPS upregulated ARG1, MRC1 (CD**2**)  Additional file 2. The immune related genes that differentially expressed in macrophages after the overexpression of circZNF451

Genes (6): ELF4, FXR1, IRF4, IL10, GAPDH, ZNF451
Column: 13046_2022_2505_MOESM12_ESM.docx-4-Gene
Caption: Shanghai. Sequences of shcircZNF451, siFXR1, siTRIM56, siELF4, and siIRF4 are listed in Supplementary Table **3**  Additional file 12: Supplementary Table 1. The clinical information of six LUAD patients accepted the PD1 blockade and underwent circRNA-seq of the peripheral blood. Supplementary Table 2. The clinical characteristics of 113 LUAD patients with different expression of circZNF451. Supplementary Table 3. Target sequences of shRNA and siRNA used in this study. Supplementary Table 4. The antibodies, ELISA kits and drugs used in this study. Supplementary Table 5. The primers and probes used in this study. Supplementary Table 6. The validation set of 10 LUAD patients accepting the PD1 blockade

Paper: PMC9547453
